Paper: PMC3869840
Source: Rummagene, which extracts columns of genes from supplementary tables. Genes are given as human symbols even where the study used another organism, and not in the table's order.

Column: pone.0084187.s002.doc-0-GeneName
Caption: antibodies. Therefore, we selected membrane protein-related genes based on information obtained from GeneCards (http://www.genecards.org) (**Table S2**)  List of the 37 membrane protein-related related upregulated (rate ≥2.0) genes in ALDHhigh cells of ESX. (DOC)  Click here for additional data file
Genes (36): GJB2 STEAP1 MCAM ERBB2 IL13RA1 TMED7 VMP1 PKMYT1 MMGT1 TMEFF2 CD109 CHRNA3 EMP3 TMEM60 CD44 TMEM130 MAGEA6 FZD10 RIMS3 TMEM54 TBL1XR1 TJP2 EPHA4 TMEM62 TMBIM4 AQP3 OR7E24 MPP3 DSTYK TNFRSF12A ABCA5 TMEM41B WDR82 TMEM39A IGF1R EMP1
